Source: Rummagene, which extracts columns of genes from supplementary tables. Genes are given as human symbols even where the study used another organism, and not in the table's order.

Genes (471): ABCA1, ABCA6, ABCA8, ABCB11, ABCC3, ABCG8, ABHD3, ABO, ACAD11, ACADL, ACADM, ACADS, ACOT11, ADAM17, ADAMTS3, ADCY5, ADGRV1, ADH5, ADIPOR2, ADPRM, ADRA1B, ADRA2A, AFF1, AGPAT1, AGTR1, AKR1C4, ALG14, ALMS1, ALOXE3, AMPD3, ANGPTL1, ANGPTL4, ANGPTL8, ANKDD1B, ANKRD31, ANXA9, AP3S2, APAF1, APOA1, APOA4, APOA5, APOB, APOC1, APOC3, APOC4, APOE, APOH, APP, ARAP1, ARL15, ARRB1, ASAP3, ATG7, ATP10D, BABAM2, BAZ1B, BCAM, BCAR1, BCL2, BEST1, BIK, BNC2, BRAP, BRCA2, BTNL2, BUD13, C2CD4B, C3, CACNA1C, CAD, CADM1, CALHM2, CAPN3, CASP3, CCDC121, CD300LG, CD36, CD40, CD44, CDKN1A, CDKN2B, CEBPA, CELSR2, CEP68, CERS4, CERT1, CETP, CHUK, CILP2, CITED2, CMIP, CMTM6, CNR1, CNTNAP4, COBLL1, COL11A1, COL1A2, COL4A1, CORIN, CPAMD8, CPN1, CPS1, CPT1A, CRY2, CSNK1G3, CSRP3, CTCF, CTF1, CTLA4, CWF19L1, CYP26A1, CYP27A1, CYP2B6, CYP7A1, DAGLA, DAGLB, DGAT2, DGKB, DHCR7, DLG2, DLG4, DNAH10, DNAH11, DOCK1, DOCK6, DOCK7, DOK7, DPYSL5, DSCAML1, EDC4, EDN2, EDN3, EDNRA, EHBP1, EIF2S3, ELOVL2, ENG, ERCC2, ERGIC3, ERLIN1, ESR1, ESR2, ESS2, EVI5, F2, F7, FADS1, FADS2, FADS3, FAF1, FAM117B, FAM13A, FAS, FBN3, FBXL8, FEN1, FMN2, FN1, FOXA2, FRK, FRMD5, FTO, G6PC2, GALNT2, GATA4, GATA6, GATAD2A, GCKR, GMIP, GPAM, GPN1, GPR146, GPR85, GRB10, GRB14, GRIN3A, GRK3, GSK3B, GSTO2, GTF3C2, HAPLN4, HAS1, HBS1L, HDAC5, HERPUD1, HFE, HHEX, HLA-C, HLA-DRA, HLA-DRB1, HLA-DRB5, HMGCR, HNF1A, HNF4A, HPR, HSH2D, HTR2A, HTR2B, ICAM1, IFIH1, IGF1, IGF1R, IGF2BP2, IKZF1, IL18RAP, ILKAP, ILRUN, INSIG2, INSR, IRAK4, IRF2BP2, IRF3, IRS1, ITGA2, ITGA9, ITGB3, JAZF1, JMJD1C, KAT5, KCNE1, KCNE3, KCNJ11, KCNK17, KCTD10, KCTD15, KIF11, KLF14, KLHL8, KRIT1, LACTB, LCAT, LCT, LDLR, LDLRAP1, LEPR, LILRA3, LIPC, LIPG, LPA, LPAR2, LPL, LRP1, LRP4, LRP8, LRPAP1, LYPLAL1, MACF1, MACO1, MADD, MAFB, MAP3K1, MAU2, MC4R, MCM6, MET, MLXIPL, MMAB, MMP13, MPP3, MPV17, MRPL33, MSL2, MSR1, MTARC1, MTHFD2L, MTMR3, MTNR1B, MTTP, MYBPC3, MYLIP, MYRF, NAA25, NAT2, NCAN, NECTIN2, NISCH, NLRC5, NOS1, NOS1AP, NOS3, NOTCH3, NOX1, NPAS2, NPC1L1, NPFF, NQO1, NR1H3, NR1I3, NR3C2, NRG3, NTAN1, NTNG1, NUMA1, NUP93, NYNRIN, OASL, OR4C46, OR4S1, OR4X1, OSBPL7, PABPC4, PAFAH1B2, PARVB, PBX3, PBX4, PCCB, PCIF1, PCSK1, PCSK7, PCSK9, PDE4B, PDGFC, PDSS2, PDX1, PDXDC1, PDXP, PEMT, PEPD, PGR, PGS1, PHC1, PHLDB1, PIGV, PIK3CA, PINX1, PKD2L1, PLA2G15, PLA2G4C, PLA2G6, PLCB2, PLCG1, PLD2, PLEC, PLG, PLTP, PNLIPRP2, PNPLA3, POC5, POLK, PON1, POU5F1, PPARA, PPARD, PPARG, PPP1R1B, PPP1R3B, PRKAG3, PRKDC, PRMT3, PRMT7, PROK2, PROX1, PSRC1, PTPRJ, PXK, R3HDM1, RAB3GAP1, RAB3IL1, RAF1, RANBP10, RBKS, RBM5, REEP3, REN, RHCE, RIPOR1, RMI2, RREB1, RSPO3, RXRA, SAMM50, SBF2, SBNO1, SELE, SERPINE1, SETD2, SGPP1, SIDT2, SIK3, SLC12A3, SLC16A9, SLC1A7, SLC22A2, SLC22A3, SLC22A4, SLC2A2, SLC30A8, SLC39A8, SLC4A1, SLC9A1, SMARCA4, SMIM20, SNRPC, SNX13, SNX17, SNX5, SORT1, SOX17, SPATA31H1, SPTLC3, SPTY2D1, SRP68, ST3GAL4, STAG1, STARD3, SUGCT, SUGP1, SYCP2L, SYNE2, SYT9, TAGLN, TBC1D1, TBL2, TBX5, TBXAS1, TCF7L2, TENT4A, TFAP2B, TFPI, TGFB3, TGFBR1, TIRAP, TLR10, TLR3, TLR4, TM4SF5, TM6SF2, TMEM117, TMEM154, TMEM176A, TMEM229B, TMEM258, TNNT2, TOMM40, TOP1, TPM4, TRAF1, TRIB1, TRIM54, TRPS1, TTC24, TYW1B, UBASH3B, UBE2L3, UBE3B, UBR1, UGT1A1, UGT1A10, USF1, VAV1, VCAM1, VCL, VEGFA, VIL1, VLDLR, VPS13B, VPS13C, VWF, WFS1, WHR1, WIPI1, WNK1, XKR6, ZNF101, ZNF274, ZNF512, ZNF513, ZNF600, ZNF648, ZNF664, ZPR1
Column: NIHMS1013015-supplement-Supplemental_Information_6.xlsx-S5_Huaman_GWAS_genes-Unnamed_1
Caption: genes suggested by human studies. Taking advantage of these genes identified in GWAS studies (**Table S5**)

Paper: PMC6397773
